Paper: PMC6271985
Gene lists read by software from the paper's tables and supplementary files (Rummagene). Names were converted to human gene symbols, whatever the organism studied; row order is not kept.

Column: molecules-19-13775.nxml--Unnamed_0
Caption: of stereoisomers 2a and 2b of compound 2 are reported in Table 2 and **Table 3**  Experimental and predicted 13C-NMR chemical shifts (δ ppm) of stereoisomers 2a and 2b obtained at the B3LYP/6–31+G(d,p) level of theoryGasC1C2C3C4C5C6C7C8C9C10C11C12C13C14C15C16C17C18C19C20C21
Genes (12): BBS9, C4A, C9, C2, C6, C7, C12orf57, C5, PLAC8, C3, SUPT20H, TBL1XR1
